Paper: PMC6457131
Source: Rummagene, which extracts columns of genes from supplementary tables. Genes are given as human symbols even where the study used another organism, and not in the table's order.

Column: aids-33-0973-s001.docx-0-Kim_et_al_Supplemetal_Digital_Content_Table
Caption: Supplemental Digital Content
Genes (81): RIMS1 NTRK2 DLG4 STX1A ADAM10 QSER1 GRIA3 SYN2 NRGN CNR1 GRIN2C CAMK1D PPP1R12A PARD3 GRIN2B NRCAM HDAC2 ADCY1 ASS1 CAD GRM2 BDNF GRM1 DCX TGM2 GFPT1 GRIA4 PPP1CA GLB1 PTGS2 GRIA1 NEGR1 APBB1 CAMK2A EPHB1 PPAT KALRN KCNMA1 NLGN1 NR4A1 PRKCA PCLO GOT1 FGF2 GCLM AKT3 PTEN MAPK14 PDK1 POU4F1 MAPK1 GRM5 ROBO1 KCNH7 NIT2 GRIN2A ACHE NGFR RAB3IP CAMK4 EPHA5 MAPK10 RYR2 TGM5 EPHA7 PPP2CA GLUD1 UCP2 ADCY8 SYNPO HOMER1 GOT2 CPS1 GPRIN1 CDK5R1 NDN NAV3 SOD2 GRIA2 MAP2 GLS
